Paper: PMC9548471
Source: Rummagene, which extracts columns of genes from supplementary tables. Genes are given as human symbols even where the study used another organism, and not in the table's order.

Column: 296_2022_Article_5174.nxml--Gene
Caption: function as important players in AS. Variants affecting genes of molecular pathways involved in Th**1**  A brief overview of most strongly implicated genes in AS and their known functions [5, 38–41]HLA-B27ERAP1ERAP2IL-23RRUNX3TYK2PTGER4IL12BBACH2CARD9IL6RTNFRSF1AFCGR2AUBE2E3ZMIZ1NKX2-3SH2B3GPR65NOS2ICOSLGTNP2DNMT3BIL2RAIL27GPR35INAVA
Genes (24): BACH2, CARD9, DNMT3B, ERAP1, ERAP2, FCGR2A, GPR35, GPR65, ICOSLG, IL12B, IL27, IL2RA, IL6R, INAVA, NKX2-3, NOS2, PTGER4, RUNX3, SH2B3, TNFRSF1A, TNP2, TYK2, UBE2E3, ZMIZ1
